Paper: PMC10689479 (part 1 of 2)
Gene lists read by software from the paper's tables and supplementary files (Rummagene). Names were converted to human gene symbols, whatever the organism studied; row order is not kept.

Column: 41467_2023_43724_MOESM5_ESM.xlsx-pS5-IP_MS_PHF3_WT_vs_KO-Unnamed_3
Caption: Pol II, including splicing factors and nuclear speckle proteins (Supplementary Fig. 9a, Supplementary Data **2**)  Supplementary Data 2
Genes (1462): PRP4K INSC INTS5 RTRAF RBM15 EEF2 POLA1 PFN1 GTF3C5 KRT77 C7 FANCI CDSN TRIM24 NCAPG2 AP2M1 U2AF2 H3-7 SF3B6 UBA1 MUCL3 VPS4A AZGP1 DHCR7 PAXIP1 EIF4G1 MTHFD1 CCAR1 SUPT16H NPM1 TTN ACACA ZC3H18 PTBP1 ASNSD1 ARMC5 FAF2 LYAR RPS3A YME1L1 LAMC1 RNGTT ZNF451 LYPLA2 TATDN1 SLC16A1 BNIP2 WDR6 SCAF11 SFPQ POLR2C ACTR3 SCAMP3 KRABD3 PYCR3 DDX60L KAT5 TUBGCP2 LYPLA1 TELO2 DNAJC9 RPL36 POLR1B AKAP17A CDKN2AIP PSMC3 PSMA5 RANBP2 CDC5L ACHE ADD1 EP400 DNM3 CEBPZ SNRPF CORO1C C12orf57 KRT80 PLRG1 RPL37 PLEC RPL26L1 PWP1 LANCL1 YEATS4 TUBA1C POLR2I LRRCC1 MYL6 LSM14A ALDOA AHCTF1 MAX LACRT GPN3 PRPF40A TARDBP SF3B5 DOCK9 MAP4 SRCAP VPS51 AHSA1 RSL1D1 MED9 STAU1 FIP1L1 CHTOP RPN1 LRRC40 TRIM32 GART AKR1B1 PHF5A IVD SKP1 KCTD12 PFAS PSMD1 CST4 RPS5 CDKN2A ALG8 PSMD3 CST1 SLC25A22 HELLS VDAC2 RBM34 HNRNPR FLG2 TRIT1 KRT6C RPL27A CHERP HK2 ARHGDIA NXF1 DSC1 EIF2B2 PRRC1 AAAS RPS2 NUP93 IMMT ELOA CWC15 CYB5B TUBB8 RPL35 AIMP2 PALM2AKAP2 NFIB SBF1 ABCE1 UTS2 CNP BSN LMNA CRNN MT-ATP8 DAD1 AIMP1 ACAT2 TAF6L POLR2F YWHAZ FKBP10 RPS4X SGTA TXNDC5 ZAP70 HNRNPD AGAP2 MIF TRA2B RPL19 PCBP1 PANK2 SPARCL1 MRPS21 NOS1AP RPL7 THEM6 RPS27A NUMBL CDC45 SFXN4 RCN2 RASAL2 ESD RPL36AL CSTB MDN1 RPS6 LGMN IARS1 RPL14 PGK1 GMPS SND1 LTF RPL13 GPI PIP4P1 ADSS2 STT3A GLUL ANKRD28 DMAP1 ERCC2 RIF1 GGCT UQCRQ UBE2S ATXN1L YWHAH PGM2 VCPIP1 TDRD5 TALDO1 TUBB WDR37 TCF24 KAT2A EZR HSP90AA1 NSDHL ALDH3A2 DYNC2H1 SMARCA5 PACS1 PTPN11 DISC1 DYNC1H1 USP8 TBCD SLC25A6 AURKAIP1 LARP1 MTA3 OSTC SLC25A13 DYNC2I1 DHRS7 GTPBP4 DDX49 INIP DOCK7 DDX47 RPRD1A EIF4B MYO6 ESRRA SMR3B KDM6A CTR9 BRD8 RUVBL2 PHIP VDAC1 HMGB1 SACK1H CPSF1 PHC1 HP1BP3 CENPV PPIA NUP210 SCAMP2 PRR36 ATF7 C11orf98 RPS14 COX5B POF1B CISD1 NOP2 GPN1 TSC1 DSC3 RPS13 RPS25 PFDN6 SRPRB DDX50 ZNF790 PELP1 LBR SMC2 MED14 MTCH2 ADNP MED31 TUBA4A LMNB1 NKAP NCAPD2 TUBA1B DYNLT3 RAB1A RPS11 DAP3 LRRC59 HECA PIGR HSPA2 INTS4 MTOR SPAG9 KRT9 IPO7 SNRPC H1-3 DYNLL2 PGRMC2 TMEM109 STK4 VPS72 DLST FAU PSMA4 POLR2A ATP5PB GTF3C2 PPP6C EIF3L PDHA1 CALML3 NELFA ZZZ3 NELFB HECTD1 HACL2 MINPP1 MED22 NUP205 SRCIN1 BUB1B RRP1 TAGLN2 NUP35 TMED9 PEBP1 PKIA MRPL37 SF3B1 HADHB NAP1L1 GTF3C1 ARCN1 PARP1 HNRNPM SLC25A5 SPRR1B S100A11 BMS1 FAM117B DPM3 COL3A1 TICRR RRM2 RRBP1 CHAF1B TJP2 CTTNBP2NL FAR1 ATP5F1B EIF2B4 CDK5 ATP5PO POLD3 PRKDC SCGB1D1 ZC3H11A TTC6 TBL2 NDUFB4 MEN1 CAAP1 CEP170 NOX4 RO60 FGB CKAP4 DNAJB11 EIF5A BAZ2A CIC MED26 PLK1 TJP1 PYGB DHX15 RPS28 MED27 KRT4 ALDH9A1 NEFL SF3A2 TCF12 SMARCA1 SIRAL1 RBM17 MOGS HMGB2 SCML1 RPL27 ZSCAN20 SRP68 NCAPD3 DCAF7 HRNR GPRASP1 XRCC6 SFXN3 AQR NAMPT CANX DCD TANC2 PHC2 TTK PIAS1 BTAF1 RPAP2 MRGBP TMEM201 MBIP ALYREF PCDHB2 COX6B1 NDUFB10 DNAJC1 C1orf35 CCT4 RPL18 IPO4 RPS27 PWP2 PRMT3 PSRC1 PPP1R10 TRMT2A ATP5F1A CP DPP9 PGRMC1 FAM162A RPL12 KIF1C LRCH2 FOXK1 TRIM33 SERPINB12 PEX14 CDC42EP1 CTCF RPL34 CFL1 SRP14 EWSR1 IWS1 MKRN3 THOC1 DNAJB6 MAP7D1 THOC3 ZMYM1 SSR4 TUBB2A RFC2 FBXL3 SYCP1 TBCB IQGAP1 TUBA1A RPS7 ENO1 F2 RARS1 RNH1 EIF2S2 BSG RPL30 GPRASP3 ATP5MK PSMC2 MYO1B BCLAF1 SDHB HDGF SEC22B TUBB4B NOP16 S100A7 SLC25A11 RPS27L DNAH17 EFTUD2 DIAPH1 DPM1 PNN KCNQ2 DNAJA3 EPHX1 CLTA DYNC2I2 ZNF234 PDCD11 MEAF6 CTDP1 PRDX1 CA2 NFATC1 ZC3HAV1 NEFM RBBP5 ZNF281 NIPSNAP2 H2BC26 DKC1 ABCD3 NOP56 U2SURP PHF3 HADHA ASH2L PSMD2 ATP5F1C C1orf226 BLTP3A PHB1 EXOSC3 CCDC15 TRAM1 INTS7 ING3 VKORC1 PFDN2 RPL18A PHGDH AK1 FGA GNL3 NID1 CFL2 DPYSL2 TADA3 GAPDH ARG1 PCGF2 CYP4F8 CLN6 TOP2B RFC1 U2AF1 AKAP9 DNAJB12 CCT6B RPL26 SCAF1 JPH2 KRT3 SSR3 NCAM1 SLC25A10 DYNC1I2 LEO1 RAB5C SLPI RPS23 UBAP2L POLD1 RBM8A NOP58 SNRPD2 DNAJA1 UNK CLTB KRR1 SETX TUBGCP3 ZFP36L1 NCKAP5L CTPS1 MED21 SPTLC1 KRT19 CHD4 DPYSL3 PRPF8 DMKN PSMD4 RRP12 FAM186A ARHGAP21 PRSS3 DDX31 SON DHX30 DDX54 SERPINH1 SRRM2 RPS24 SNU13 PDRG1 HCFC2 UCHL3 DCPS COPG1 CAPRIN1 SF3B3 TECR LRCH1 KRT14 LAMA1 ERH FLG PPM1F TIMM50 FABP5 KLK7 MAPK1 C4BPA FASN CISD3 DDX5 ZNF777 KRT23 A2M BRAF ZNF512 LRRC47 RPS8 NSA2 CD2BP2 KMT2A RBKS GEMIN5 RPLP1 ELOF1 TUBB2B BCAS2 MYDGF DDX18 DDX52 MCM7 PLEKHA5 ZC3H15 FARSB TBC1D1 BAG2 CCT5 GLO1 MAGEB2 SPTBN1 MYBBP1A GRWD1 HNRNPA1 SET RPS29 DPY30 IRS4 MRPS22 LUC7L2 H1-0 SLCO1A2 TASOR2 ACAD11 MAP1S IGF2R KIF20B RAB14 MED20 IQCE CALML5 RPL3 NPPC DDX46 PRMT5 HSPD1 H1-2 GTF3C4 ZNF326 DHX37 PDK1 SAR1A ZNF565 NUCLEOLIN ACSL3 UBN2 CCDC137 RASAL3 RFC3 EVI5L XRN2 CYC1 EDC4 CAND2 ARHGAP26 SNRNP200 WASL EFCAB7 SUPT6H MCM3AP STOML2 SCGB2A1 BCAP31 DYNC1LI2 PSMD12 VPS4B NFIX PPFIBP1 AFG2A LTA4H UBE2O RLIM MYPN THEMIS BOP1 PSMC6 LRRFIP2 NTPCR SMC4 MYH10 TBC1D10C RBM28 SLFN12L SERBP1 CHMP4B ILF2 THOC5 DNAJB1 FTSJ3 YWHAQ POLR2G ZKSCAN8 RNF2 IGF2BP1 PIH1D1 TBC1D2B PIP LDHB NSUN2 URI1 GJA1 EPC2 MED1 NFIC RING1 FHL1 TLE3 TOP1 ITIH1 GNE POLR2D COXFA4 KARS1 WDR5 NCOA7 LPIN1 P4HB BAX MRTO4 SNIP1 ACTR1A TGM3 SRP72 POLR1C TMX1 PRPF19 PRPF6 RUFY3 CARNS1 EMD POLR2B HSP90AB1 MAP1B NUDT1 L3HYPDH BRAT1 MED17 PDS5A SRP9 FSCN1 MMS19 LIFR SDCBP MTMR1 SLTM TRADD POLR2E TUBB3 KNL1 NMNAT1 PKM COPB1 RBBP6 FGG RPA1 CLXN PRPF38B RAB7A CASP14 DSTN RUVBL1 EIF4A3 IQCB1 EMC1 TRRAP SSB NUP133 NFIA VARS1 CAND1 CCDC12 GDPD3 RPL22 SHROOM3 MED4 KPLCE ZC3H4 CEP131 ZW10 MCM6 ANKRD26 CCT7 RNPS1 GPATCH4 SNW1 IRF2BP2 DNAJA2 REPS1 RPL4 H1-10 PPP6R1 UTP15 FN3KRP ATP5MG SPECC1 PYGL KEAP1 DHX36 NDUFA8 DSG1 SLC7A5 QRICH1 APMAP CBX8 CYB5R3 NSD3 PDHB USP7 HAUS6 RPS15 PEG10 NELFE RPL9 YWHAB RTN4 PRPF39 C1QBP MEPE HEATR1 XAB2 KPNB1 RACK1 COX4I1 LMO7 MCM3 ATP2A2 SEC61B CKB SLC25A1 RECQL5 FOXK2 DNAJC5 CPSF6 ILF3 MRPS14 MAGED2 RIPOR1 PSMC4 GLYR1 NDUFS7 TOMM22 MCM4 PSMD9 SRPX HNRNPC TMEM35A DDX56 TBL1XR1 RAB1B WTAP EBNA1BP2 PSMB2 DDX41 USP5 YWHAG KIAA1217 SDHC THUMPD3 TOP2A CCDC86 RBM39 TKT TOR1AIP1 MEX3C NDUFS8 YEATS2 ZMPSTE24 RAB10 TMED10 QTRT2 MAP7 RPL24 LLPH GEMIN4 TERF2 CSNK1A1 MTSS2 RPL7A AKAP8L ALB PSMC1 MORF4L1 RBM10 ADCY8 DDX19A ELOC TGIF1 KRT17 THOC2 RPS20 SCAF4 FLNA DIMT1 ATP5PF RPL10A PCNA SAP18 PPP2R1A MED6 SNRNP70 TSC2 PGAM5 SF3A1 KRT79 IGF2BP3 RMND5A RPL6 RPS15A TTF2 RPL35A PRH1 GAR1 DYNC1LI1 SCML4 ACIN1 YBX1 PHB2 EARS2 SRSF3 VDAC3 SLC25A3 FOXM1 LSM12 ARL8B JAZF1 P4HA1 RPL32 PRR4 SRRM1 CCAR2 TGM1 VAPA SETD1A PPP6R3 SNRPE BPTF SLC1A5 SF3B2 VAPB TBKBP1 SSH1 DNMT1 SCAMP5 INTS8 KNOP1 MAGED1 SUPT5H SNRPD1 SBSN TEX10 YTHDF2 OAZ3 PHKB UCHL1 KIAA0319 BRIX1 BRCA2 CHLSN RBM25 RPS16 HERC2 HNRNPA2B1 MCM5 ACTB SMARCC1 PTGES3 NEURL4 ACTL6A GCC2 SF3B4 CBLL1 AFG2B HS2ST1 TFRC INTS12 VPS39 PNP HNRNPUL1 GANAB HBA1 TARS2 RALGPS1 PSMC5 NCBP1 HMGB3 MSH6 POLA2 PANX2 RALY UQCRH KHDRBS1 CCDC42 POLR2H KRT6A CDC73 SRPK1 APC S100A8 KRT78 PBRM1 HIRA YTHDC1 GYS1 RPL21 PKP1 MACROH2A1 PLS3 JAGN1 SEC31A TCOF1 CENPT POLR1A DDX20 CCT2 RPS3 SFXN1 ALDH16A1 TPI1 C3 FASTKD5 S100A9 PAF1 HTT RPRD2 COX6C SLC12A2 SUGP2 CFAP97 SART1 LGALS7 CDC42 OAT CCDC158 ELAVL1 SFN TRIM29 LARP7 MYO1D PRC1 ZC3H13 SH3GLB1 CCT8 LETM1 TF CISD2 MMGT1 MAGT1 MOK EPPK1 NUBP2 NONO RPL15 MYH9 LDHA RPL38 BLMH UNC45A NAT10 RRP1B GCLM COPB2 HSPA8 ACTG1 ARHGAP23 HLTF KRT2 CSTA SRR PFKP METTL13 COPA MRPS12 POLR3A UQCRC2 TRIM21 TUBAL3 ANK2 SNRPD3 EML4 NUDT21 KRT1 KRT18 RPS17 PRDX2 LMAN2 NOM1 MATR3 DSP WDHD1 DIS3L G3BP1 DHX9 WDR82 FMR1 DDB1 ABCA12 PPHLN1 VIRMA HLA-DMB DDOST WDR18 ATP6V1B2 DNPEP BUD31 ARAF FANCD2 NOS1 CDRT15 YWHAE SNRNP40 APOD LTN1 EVI5 TRA2A NDUFB1 RBBP7 HP ECM1 CRMP1 ACLY KRT84 DNM2 HSD17B12 SUCLG1 MED8 RTCB NCOA6 SLC46A2 NDC80 DDX23 PGM3 EPRS1 SIN3A SNRPB2 HNRNPU SLURP1 KRT16 CAT YBX3 SLC25A4 NKRF USP14 RPLP2 KRT8 CRNKL1 RFC5 DDX1 CIAO2B NUMA1 SYNCRIP ATG16L1 RPL5 SPRR1A TOMM40 TSLIG3A SLC3A2 FAM13B RPL23A VIM EXOSC4 COL18A1 REXO1 SKIC2 MAP7D3 HBA2 CLINT1 RPL29 ZNF169 SPCS2 RPS19 RPL10 RPL11 GRN PELO RDH11 AGTR1 PHF8 SNRPA1 SUGT1 SURF4 COL1A1 SF3A3 RAB3IP TBK1 LYZ RBM14 BYSL RPL37A GYG1 WSB1 IPO5 DIS3 CCT6A STIM1 THAP6 MORF4L2 RBBP4 DLG5 SCFD1 CMTR1 VAMP7 CHD6 COPG2 SH3BP1 ATAD3B IVNS1ABP SKIC3 DDX17 THRAP3 SURF6 MRI1 ATAD3A CUTA FBL SPATA2 DNAAF5 SSRP1 RFC4 SDCCAG8 EEF1G PTTG1IP PABPC1 ANKRD30B KIF5B MYO1C PDCD6 PHF2 RAN DYNLL1 GNL3L CKAP2 RPL8 HDAC2 EIF3H CIAO1 UAP1 CMPK1 RPSA WWP1 PSMB1 ELAC2 BZW2 CBX4 HNRNPF LCMT1 DNM1 NFX1 RPL13A AGK ENO3 FRY CNOT9 HIGD1A TTI2 FCHO2 CKM PPP2R1B HNRNPA3 HSPB1 OSBPL8 MAGOHB BAZ1A HSPA5 CLTC VRK3 MTREX CAD DACH1 MED30 NIPSNAP1 AMOT DARS1 ATP1A1 ENAH TBC1D10B ASPM LRCH3 BANF1 EPC1 EXOSC9 CBX2 GTF3C3 KRT10 H1-4 JPH1 GCN1 SRSF10 TXN UXT MFAP1 SEC16A H4C1 PPIL1 CCDC13 TMED2 MYO18A CHMP5 CCT3 SUPT4H1 RANGAP1 OTOF HACD3 MXI1 MCM2 HNRNPA0 ANXA1 GALNT2 TUFM UTP3 SEC13 PHRF1 TMCO1 CNBD2 RIMS1 RPAP3 LARS1 MAP7D2 FLII KRT13 SMC1A PFKFB4 DCPH1 NCCRP1 PNKD HNRNPH1 KRT5 KPRP CEP78 MACF1 TBCCD1 OBI1 SMC3 SCRIB HNRNPK PSMA1 FARSA POLR2L RPL31 MCM10 EXOSC10 TRMT1L CHCHD3 LAMP1 TUBB4A ATP6V1A JUP C18orf63 PRDX6 SPCS1 LSR ATXN2 ELP1 MTDH MKI67 RPS18 CEP295 TUBB6 AIFM1 KRT6B KPNA2 CENPQ SPRR3 B2M MOV10 TRIM28 PDHX LUC7L3 CS ARPC1B DLAT NUMB GBF1 TMED4 ZNF215 POLR2K NOL9 HOXD13 LAS1L NCBP2 CPSF3 RPL28 CSE1L RPL7L1 ASPH TMPO HSP90B1 SLC35E1 ECHDC1 HSPA9 HNRNPH2 MED16 ATF6B RPS12 RPL23 DDX21 PHF14 RPS9 KMT2D INTS1 RPN2 INTS3 TCP1 NSF PSMB7 CPA4 SEMG1 ARMC6 NEDD8 RPRD1B SUDS3 PGP SEMG2 PTH2R APEX1 COL1A2 HNRNPL

Column: 41467_2023_43724_MOESM6_ESM.xlsx-Tabelle1-Unnamed_2
Caption: DIDO**3**  Supplementary Data 3
Genes (1029): SRP9 PRKDC MTM1 RPL26L1 ERBIN PIH1D1 PRKCSH SEC22B RPS29 RPS5 RPL5 MYBBP1A C4A RNGTT MKI67 IGF2BP3 VIRMA NELFA RRP1B TMX1 SPTY2D1 PSMB8 KRT80 ZFR DDX5 PPIA HNRNPH1 KPNB1 TUBGCP2 DSG1 DIAPH1 MTCH2 PRRC2C IGL SMARCA1 FAM227A JUP COPB1 PRDX2 CBX5 RPS27 HAX1 CYB5A CCDC12 RRP9 IKZF5 NOC3L HP1BP3 EMD TRAP1 PHC2 IRS4 HNRNPK PFN1 DHX9 RPL4 SNRNP70 HMGA1 BCLAF1 ARID1B NOC2L FMR1 CCDC137 SFPQ TGM3 CSE1L API5 SLC25A4 UBE2O YWHAE EIF6 SSR4 SMARCA5 F2 SRP19 NPEPPS ERLIN2 NIFK PHRF1 DDX21 COL1A2 ATXN2L MTDH AHCY NOP58 DNPEP CBX2 EIF4EBP1 RPS17 EEF2 FXR2 CLCC1 RPF2 RPL19 SRSF3 FETUB KPNA2 DYNC1I2 KRT1 ZNF638 AKAP8L HMGB2 NKAP CHCHD6 TTBK1 PLRG1 DPM1 NDUFB7 SLU7 MIGA1 GPATCH4 CYC1 SERPINH1 PHIP PPP2R1A EEF1B2 PRR4 RBBP5 ZNF493 RPS15A TCP1 PSMA5 PPIL1 TM9SF2 HACD3 FKBP3 AIFM1 LMNB2 SNRNP40 AHSG CCDC86 EEF1G PTH2R KPRP CCT8 CSN3 HADHA RARS1 AGGF1 HDGFL2 PDCD5 ACTL6A ATP5PB ITIH3 KHSRP UTP11 GM2A SERPINF1 IGHMBP2 RPL7L1 SRSF7 MCRIP1 COL1A1 PHB1 RPL37A KRT14 PRPF3 EPRS1 NDUFB4 NDUFA5 NOL10 LRCH2 DDX6 LBR UQCRH RPL38 SNRPA MLLT11 RBBP6 SYAP1 NKRF PHF2 SACS SEC13 SACM1L RPL9 EBNA1BP2 ATP5F1A NDUFB3 RPL31 BRIX1 FN1 DIS3 MYH9 RPRD1B APOE TBX1 SF3B1 RPL27A LRPPRC MRPS26 AZGP1 RPRD2 MFAP1 SPECC1 RPL12 UBTF SAFB DEK MPDU1 RPS9 XRCC6 EML6 TJP1 POLR2L CHEK2 KRT78 CIRSR XPO1 ORM1 NDUFV1 NOLC1 ZMPSTE24 STIP1 RPS19BP1 RPS14 SLC7A5 SFXN3 KRT5 REPS1 IARS1 LARP7 GRIPAP1 GSC2 BOP1 SF1 RRP1 SCAF11 KRT8 HAL RPL34 PRRC1 RRBP1 POLDIP3 RPS28 SMN1 CCDC91 RPL7 MAGED1 RPL35A AGK DNAJB6 SERPINA6 PLEC AMBP RPL35 DYNC1H1 SERPINA1 CKAP4 EVPL TDRD12 SERPINF2 HNRNPUL2 UBA1 ATP5F1D PEBP1 RPS20 RPL18 NUDC MLEC RBM15 EFTUD2 RPL8 HNRNPF SAMM50 SRRM1 RPS25 PSMA3 DDB1 RBM17 WTAP ZRANB2 COX6C SURF6 LACRT ATP5F1C ALDOA CLU SBSN APOB IGSF6 FABP5 SLC25A24 SAMD9 TIMM9 RBM8A ITIH1 DDI1 GTPBP4 PSMD11 PSMD2 MCM10 ERC1 PHF5A PCBP1 PRPF4 SEC11A APOA1 PHGDH RPN1 FAF2 C1QBP RIF1 CSN1S1 RPL27 CCT7 EIF4G1 CREBBP ENO1 NSA2 CMTR1 CCNT1 ZNF326 TIMM44 VAMP7 CP TMED10 TOP2A PPAN PRRC2A NELFE MYCBP ATP2A2 PHB2 CAPRIN1 ATP5MG RPL6 CASP14 SERPINA12 KRT2 AURKB SUB1 EIF3J KHDRBS1 F5 FCHO2 NES ACLY CEBPZ NOL7 CTDP1 PRP4K RPL24 TMPO PES1 BMS1 MT-CO2 WDR5 STAU1 SLC25A3 TUBB3 VAPA HNRNPR SEC16A STMN2 ZNF512 ATP5PD VPS72 H1-10 RNF2 RBL1 POLR2H FSAF1 SLC25A13 SNRPE HRNR BLMH ARG1 FLOT1 HNRNPA2B1 UBXN4 DNTTIP2 ROBO1 DSP ZMYM3 CBX3 SF3B5 POLR2C ALYREF LY6D RPS2 DHX15 NDUFB1 RPS7 POLR2F SUGP2 SRP54 WDR75 PRPF8 NOP16 RP9 TOP1 RFC2 MAP7D1 H2AX SYNE2 TOMM40 NDUFA12 ADIPOQ GSE1 DCD EXOSC10 EIF4A3 ATP5PF HNRNPU GMNN AFP ELOC RPS23 HNRNPM PSMD3 PRPF19 NUP107 TP53I11 RFC4 PSMC6 KRT6B DHCR7 DYNC1LI2 KRT17 IPO5 ILF2 PAQR5 PPIG RPS3 RPL36A PGRMC1 LSM12 CLINT1 WDR43 TRIM33 CBS ECM1 ACIN1 YTHDF2 KRT9 MDC1 LMNB1 POLR2M COPZ1 PYCR1 RPL15 HNRNPA0 S100A14 SMARCA4 FLG2 MARCKSL1 NSDHL TP53BP1 NOP2 CHTOP CDCA8 DNAJC7 ELOA JCHAIN TASOR ITIH4 PHF8 ITIH2 RPL29 COA3 LDHB C7 CSN2 BPTF FTSJ3 KNOP1 RPS16 RPL10A GGCT ATP5ME POLR2K ZC3H13 RPL30 KLK5 RSF1 EIF4G2 RPL23 VAT1 RPL32 PCNA RBM10 RNASE7 SLC25A5 RNPS1 ERH SRP68 IL37 EP300 GPN1 SARNP MRPL12 ILF3 RBM39 NDUFA13 RAB2A PRDX1 HSPA9 WNT11 FBL SF3B4 PPP1R10 SYNCRIP HSPA8 CCT6A ALDH3A2 EIF3L BTBD10 UQCR10 SERBP1 NDUFAB1 CAPZA1 EIF3A TCF24 NEFM STOML2 RAN CBX1 LALBA STMN1 POLR2A MYH10 RRS1 RPL11 RPS18 KRT6C TMED5 DMKN RPL22 THOC1 PRPF6 TNRC18 UGP2 ATAD3A KRT81 KTN1 MAK16 NCCRP1 TRIM21 TGM1 NDUFS2 ATP5MK RPS11 IGLL1 POF1B DDX18 BAZ1B GTF2I PPHLN1 CA2 NFIC NPM1 KRT31 XRCC5 COXFA4 APEH NOP56 S100A8 RBM26 LYAR DSC3 TIMM50 CANX PPP1R12A DYNLL1 SCNM1 POLD3 C1orf35 RPL3 MEPCE A2M SUPT6H RPL14 CEP170 S100A9 RGS10 PGBD3 NUMA1 PNN RPL23A PRKRIP1 SRP14 RB1CC1 NKTR LETM1 PSMC2 DMAP1 PLCB3 CACNA1S FAU BZW2 RPLP2 SIKE1 RRP12 COX4I1 KRI1 RPL10 CARMIL1 SNRPB2 SNRPF GNL3 GRN RANBP1 SERPIND1 CCT3 UQCRB TARDBP MYL6 PHF3 H1-0 NFIA INA COPB2 NDUFB10 TP53 APOA2 SPINK5 THRAP3 CSTA ZC3H18 KARS1 U2SURP PGAM5 ELL3 PSMA1 ZCWPW1 COX5B HNRNPA3 DOCK7 KRT6A GTF2F1 HPX CAND1 RPL18A SUPT5H COX6B1 CLPX CHD4 PDRG1 TUBB4B THBS1 IK SF3A1 SHROOM3 SRRM2 TLE3 GGH ALOX12B CTPS1 CWC15 NCBP1 TXLNA SNAP29 HNRNPAB AHCTF1 TMED9 ZC3H4 DCTN1 SSR3 VAPB RDX ZCCHC17 NUP93 RECQL5 EP400 UBA52 WDR12 IGLL5 UTP14A RPL13 SCN2A REXO1 REPS2 MAGED2 RRP8 HSP90AA1 TMEM33 ABCD3 RBM14 RAB7A ASNSD1 TXN RB1 DDX50 SOD1 YBX1 DDX27 SCGB2A1 EIF3G HSP90AB1 CPA4 MATR3 RFC3 POR RALY CCT4 AGT JAGN1 P4HA1 MCTP2 HM13 TNPO1 CYB5R3 FASN DNAJA1 SF3A2 RPS27L ATAD3B PSMC3 ATP5PO PKP1 TFRC GCN1 CKAP5 PSAP UGGT2 VCP LTF PRSS3 IPO4 NEDD8 GPN3 CKAP2 SNRNP200 IMMT ZC3H14 RPAP3 ENO2 TOMM22 RPL26 DHRS7 ZSWIM8 POLR2I FLOT2 DDX41 H4C1 CYB5B ISY1 PNISR LARS1 PSIP1 ATP5F1B SNRPD3 IRAG1 CFB PFDN2 TUBB4A HNRNPD SLC1A5 DDX54 KRT23 RCN1 RUVBL2 TRIM28 RRP15 NUP35 FGA ARL6IP4 SRPRB STT3A DDX23 NNT SRPK1 NTPCR KRR1 MED1 LAMP1 INPPL1 HNRNPDL DDX17 RALBP1 SNRPD2 PCMT1 SF3B3 EIF2S2 SNRPD1 MDH2 HSPD1 ZC3HAV1 IST1 NDUFA10 GTF2F2 KMT2D PSMD1 PTMA MCM4 PSPC1 PFDN6 SNU13 NUP214 BAZ2A RPL7A DDOST KMT2A DARS1 AMOT NCBP2 WDR82 ADAR C3 PKM SAFB2 LGALS7 HMGB1 LUM RPS6 DHX30 SERPINA7 NAT10 POLR2B RPS8 RPS3A DKC1 VTN KRT7 CWC22 RPL36 SRP72 GLUD2 HNRNPC SFXN1 PHF14 IPO7 NEFL KLK8 CHERP KRT4 URI1 NUCLEOLIN DSC1 IGK CHIA EIF3B ZNF462 FLG SLTM RPS15 HNRNPL H1-4 HSD17B12 SART1 HSP90B1 SLC16A1 RUVBL1 SIRT6 NGDN SSRP1 DDX20 ATXN2 POLR2D CAP1 NSF RPL28 SNW1 KLK7 DDX52 WRN TOMM20 NDUFA7 PPP1CB MT-CO3 VDAC3 NDUFS3 CDC40 HNRNPUL1 IQGAP1 CDC5L SRSF1 YWHAZ NR2C1 CCT2 NUMB PSAPL1 CST6 BYSL LMNA KPLCE NDUFS5 SREK1IP1 NDUFV2 OCIAD1 TFAM RDH11 RAB3IP COPA DCLK1 POLR2E CD99 SF3A3 RPRD1A DNAAF10 CDKN2AIP MRM3 MRPS15 KMT5B TRA2B RSL1D1 BRD8 SLC25A1 KRT77 UQCRC2 TCOF1 NDUFS6 GAPDH NDUFA6 RPN2 PER1 LDHA TRMT10C ASAP1 BCAP31 NDUFA9 TPI1 SPEG GSN PTGFRN TTF2 RPL17 SF3B2 TRA2A STX12 TF LRRC59 NUFIP2 LMAN1 LRG1 TPD52L2 CALML5 MARCKS HMGN1 BSG RPS19 POLR2G SEC61B CLTC TBL3 XRN2 MRPS12 IMPDH2 NDUFA8 VDAC1 KRT16 SLC38A2 COMP HADHB RBM28 HERC2 RPS12 PSMB5 CAT IGF2BP1 CD5L ELAVL1 SUZ12 LRCH3 RPAP2 WFDC1 HNRNPH3 PSMC1 UFL1 PRH1 SERPINC1 SCRIB PLG BIRC6 SCAF1 CHCHD3 KRT10 HSPA5 DNAJA2 RALA YWHAG CCNA2 OR6C75 TUFM DDX24 RPL21 VIM ARGLU1 INCENP TOP2B SNRPA1 RPS24 NDUFAF4 EIF5B CTSV RAB14 MAP7D2 YBX3 USO1 MRPS22 IPO9 BAG2 WDR36 AP3D1 MAP4 MPHOSPH10 RPL22L1 A1BG RPS13 HSPE1 EEF1D THOC7 LYZ SNRPC SLC25A6 PARP1 KCTD20 TLE4 TAGLN2 CRYBB1 ALB DYNC1LI1 ENAH OSTC VDAC2 PPFIBP1 CCDC47 SPCS2 RCC2 NDUFS1 SON HCCS PSMA6 SUPT16H S100A16 UQCRC1 NONO ATP1A1

Column: 41467_2023_43724_MOESM6_ESM.xlsx-Tabelle1-Unnamed_129
Caption: DIDO**3**  Supplementary Data 3
Genes (1063): PNN NDUFB10 RPL5 RNF2 TLE4 TXN HSPA5 POLR2D TRA2B TOP2A SNRPF DNAJC7 NNT PPAN RPL36A COPA RPL14 STAU1 DARS1 ARID1B ISY1 PAQR5 ACTA1 MPDU1 SEC16A COPZ1 RPL6 IGF2BP1 SUPT6H HSPA1B CCDC47 TOMM22 UBA52 ATP5MK KPLCE CALM3 RNPS1 RBM39 TRA2A DMKN FABP5 NEDD8 SFXN1 RPL22 HMGN1 UQCR10 RBM14 COX6C NDUFAF4 HP1BP3 PRPF4 TNRC18 MYH10 NUP35 LETM1 SMARCA4 RPS15A HNRNPK THOC7 RPL18A SEC22B TUFM HSPD1 GSC2 MIGA1 PPFIBP1 KRT78 SLC25A13 SF3B4 SIKE1 SERPINC1 ZMPSTE24 UQCRFS1 COXFA4 KRT25 CCNT1 CAPZA1 HMGA1 PRPF3 DDX52 UBTF RPL22L1 DOCK7 SUGP2 ZC3HAV1 HNRNPA3 PSMC1 NDUFS6 ZNF512 CBX2 SF3A2 ASAP1 ENAH TOP2B PEBP1 WDR5 MT-CO2 ATP2A2 RNGTT COX5B ELOA ITIH2 PCBP1 SSR4 HNRNPR MCM4 SEC61A1 EEF1D GGH SRPK1 RPS24 TOP1 COA3 PSMA1 YWHAG UFL1 STOML2 UTP11 RPL15 UBXN4 SON RPL13 FN1 POLR2M CYB5B ERC1 ZC3H18 PGAM5 LCN1 REPS2 KRT2 WRN NDUFA12 ATXN2L ERH MKI67 POLR2F CCNA2 RFC4 NDUFS5 MLEC KRT5 RPL34 POLD3 CKAP2 DPM1 DEK EIF4G1 NDUFA10 KRT6B RPS19 EEF1A1 H1-4 TMED10 BRD3 ILF2 FAM133B THRAP3 C1QBP RRS1 CLINT1 ASNSD1 ELAVL1 ZSWIM8 CHTOP SAMM50 EXOSC10 ATAD3A PSMB5 SERPINF1 PHF3 CDCA8 EBNA1BP2 NDUFA5 H2AC14 FAF2 PPP2R1A HNRNPL KRR1 MAGED1 ZC3H13 ATP5PF EIF4EBP1 VDAC1 GGCT RPS11 AGK RBM10 MED1 SLC1A5 UTP14A IPO5 KRT10 NIFK NTPCR RPL10 CAP1 NOP16 MAP7D2 DDX20 HSD17B12 SF3A3 CANX CTSV BLMH WNT11 HNRNPA1 LMAN1 NDUFS1 IL37 HNRNPA2B1 PER1 MTDH HNRNPM TUBB4B RAN DCLK1 DYNC1LI1 TJP1 CHCHD6 RPL7L1 VAPB CBS NELFA STMN1 CTDP1 VDAC3 CSE1L DYNC1I2 CKAP5 RPL8 SLC16A1 VAMP3 VAPA NOLC1 GTF2I ANXA2 CREBBP EEF1B2 IGLL5 RBM15 TGM1 AZGP1 TM9SF2 KLK8 PSIP1 PDCD5 DYNLL1 GRIPAP1 RRP1B HNRNPU RALBP1 MRPS15 NEFM TOMM20 PES1 KRT17 SNRPD3 RPL29 PNISR ENO1 ERLIN2 COPB2 RFC2 S100A7 RECQL5 MAP4 RPL28 TMED9 RRP12 PCMT1 GLUD2 TXLNA LMNB1 POLR2L H2AZ2 RPS20 SAMD9 LYZ NCBP2 URI1 KARS1 CIRSR ZC3H14 FAM227A DNM2 KHSRP STIP1 LRCH2 KRT23 SNRPN APEH RBBP4 NKAP SF3B5 EIF3C LBR HAX1 NES NOL10 KPNB1 KNOP1 HSP90AA1 TCP1 U2SURP DDX41 LAMP1 MTCH2 RPN2 JUP LTF FLOT1 RAB1B DDX3X ALYREF GCN1 EMD TMX1 KRT6A NDUFV1 SMARCA1 BPTF EPRS1 ENO2 REXO1 NDUFAB1 NELFE SFXN3 FBL FLOT2 AKAP8L KCTD20 THBS1 ARG1 SERPINA12 RFC3 KRI1 KPRP SLFN13 RP9 SEC61B PGRMC1 RALY GM2A UQCRB GDI2 TP53BP1 DDX54 EIF3G CLPX SLU7 RPL19 PSMD2 ATP5PO SLTM TPM4 HRNR CALML5 XRCC5 H3C15 RPS15 RAB3IP RPL3 RPL27A INCENP LRPPRC TMPO NONO SRPRB HNRNPUL1 BRIX1 CWC15 NUDC HM13 RUVBL2 HACD3 KLK5 RPL24 SSRP1 MFAP1 LSM12 SNU13 HSPA8 SEC13 NSDHL PSMA3 PRKAR2A TLE3 WDR12 NUP214 SMN1 USO1 SRP9 EML6 PGBD3 RUVBL1 KRT4 RCN1 DYNLRB1 RPL9 MEPCE TTBK1 ALDH3A2 WDR43 OR6C75 HNRNPA0 VDAC2 DDX50 RBM4B LACRT PHF5A RAP1A RPL35A AMOT STMP1 MAP7D1 PFN1 CNN2 SLC25A4 PPIA CHIA POLR2C DHX9 RAB11A TUBB CBX1 NDUFS3 RBFOX1 UGP2 DKC1 PYCR1 IPO9 CCT4 FLG2 TGM3 YWHAE SF3B1 SRP72 PRRC2C XRCC6 PHC2 SIRT6 PHF2 XPO1 CEBPZ RPL38 DDX39A LARP7 RAB6A EIF2S2 IPO7 H2BC13 SLC25A24 GPN3 TIMM44 NDUFA6 PCBP2 NFIC MATR3 PIH1D1 ILF3 KRT9 HNRNPUL2 KRT81 PRDX1 CCDC137 CHEK2 NUP107 GTF2F1 PSPC1 NKRF PHB2 PHGDH DHX15 NPEPPS LMNB2 NEFL CCT7 CDKN2AIP TNPO1 ATP5F1A HSP90B1 RBMX GTF2F2 WDR75 PPP1CB POLDIP3 SYNCRIP TFAM REPS1 MT-CO3 HADHA CCDC91 IMMT CHERP GPATCH4 DNAJA2 MAGED2 RPAP3 MRPS22 EP400 TRIM21 RBBP5 HAL CKAP4 PTGFRN PRSS1 RB1 CCT6A LYAR PRPF19 NDUFS2 RPL10A WFDC1 EIF5B PSMC6 POLR2H ZFR KMT2A CACNA1S SNRNP40 CD99 AGGF1 RPS5 S100A14 TCOF1 LMNA MRPS26 RPS2 POLR2K NOP56 RIF1 PRKDC VCP PHRF1 PTBP1 SAFB PPIL1 NSA2 ATXN2 CCDC86 RPS4X NCCRP1 TCF24 SART1 SLC38A2 CBX3 DYNC1H1 EIF4A3 SUPT16H PRRC2A POLR2J ACTL6A CLCC1 SUZ12 RDH11 EEF2 H1-2 WDR82 TBL3 EFTUD2 S100A8 PSMD3 CBX5 RPAP2 DSP LARS1 IGSF6 PRRC1 CARMIL1 NCBP1 ZNF493 RRBP1 RPL12 RPS7 BRD8 BAG2 SCNM1 PGAM2 CPA4 ZRANB2 MDC1 DDX24 KRT31 ZCWPW1 SF3A1 RPS27 CLTC PTMA PSMB8 TUBA1B DDX6 ATP5F1B SLC7A5 THOC1 KMT2D SNRPE SARNP NUMB EIF4G2 TP53 SSR3 PRR4 SRP19 SNRPA RPRD1B MCTP2 TASOR RPF2 TPI1 POR DDX18 SCAF11 SREK1IP1 RPS10 TIMM50 RPS3A API5 EP300 IGF2BP3 PARP1 CP COX4I1 KTN1 POLR2E HNRNPC CSTA SBSN DNPEP NGDN MYH9 RPS29 IKZF5 RPS6 KRT1 RPS23 RPL21 ELL3 MARCKS DNAJB6 COX6B1 LGALS7 RAB2A PSAPL1 RPL23A ELOC CAT FSAF1 OSTC ERBIN NPM1 TCEA1 CAND1 SRRM1 SCRIB NUFIP2 FLG NUP93 EIF3L RPL30 RBM28 FASN HNRNPF AHCTF1 UBE2O SERPINH1 SRRM2 TUBB3 RPL31 SACS CHD4 SF3B2 NDUFA7 PRSS3 BTBD10 HADHB HMGB2 IPO4 ATP5PD S100A16 SPINK5 PHF8 CSNK2A3 ATP5ME SPTY2D1 DEFA3 PSMD11 LRCH3 SRP68 ZNF326 PRPF8 PTH2R NUMA1 CEP170 ZC3H4 SNRPA1 STMN2 IQGAP1 TTF2 COL1A2 RSF1 H1-0 IGHMBP2 ARL6IP4 IMPDH2 MCM10 NDUFB4 PPP1R12A NDUFA9 ACLY BAZ1B SMARCA5 RPS16 HSP90AB1 SPECC1 SERBP1 MRPL12 PRP4K ZMYM3 SNRPD1 SNRPC RGS10 VAMP7 DNAAF10 RPL26L1 RPL37A PLCB3 RPL11 AURKB DDX21 ATAD3B SRSF4 KRT14 ROBO1 FKBP3 RPS12 LDHA DDX23 TFRC PRKRIP1 SNRPD2 NDUFB1 CWC22 RPL18 KRT80 UBA1 RBM26 NOC2L BSG INPPL1 H1-10 XRN2 TRIM33 DIAPH1 NFIA PKP1 DDX5 SLC25A5 RCC2 CRYBB1 PHIP TAGLN2 NR2C1 STAM2 SUPT5H NDUFA13 SRP54 RALA MCRIP1 ATP5PB CTPS1 SNRPB2 SACM1L YWHAQ H2BC26 RB1CC1 BCAP31 PHF14 CCT8 ATP5F1D SLC25A1 DNTTIP2 HDGFL2 HNRNPDL PPP1R10 FMR1 NDUFV2 TUBB4A RPL4 GNL3 NSF HSPA6 SNW1 CA2 GPN1 FCHO2 UQCRH RBL1 MYL6 RARS1 IRAG1 RPL13A COPB1 SYNE2 VIM RPS19BP1 SF1 FXR2 SNRNP200 KRT83 COL1A1 PKM RPL27 PSMA5 KRT8 GAPDH RPS28 HNRNPH1 PPIG ATP5F1C SFPQ ATP5MG RPS14 HSPE1 CDC5L EIF3J ALB CYB5A ABCD3 ALDOA RSL1D1 DDB1 PPHLN1 YTHDF2 NDUFC2 NOL7 CMTR1 DCTN1 RPRD1A ATP1A1 COMP RAB14 CYB5R3 KHDRBS1 H2AC6 CUL4B GSN AMY2B PGK1 RPL7 SLC25A6 RPS3 UGGT2 RPL17 POLR2A GRN CST6 TRAP1 HERC2 NDUFA8 RPL36 SEC11A DSC1 DHRS7 WDR36 DCD SF3B3 SAFB2 H2AX DYNC1LI2 TBX1 MRPS12 DDX17 SNAP29 C1orf35 UQCRC2 CST4 ADAR RPL35 ACIN1 SRSF2 SUB1 CASP14 TPD52L2 EIF3B PSMC2 TOMM40 MARCKSL1 PSMA6 DSC3 TUBGCP2 RNASE7 LRRC59 MLLT11 SRSF1 HNRNPH3 RRP9 PFDN6 POM121C H4C1 KRT77 RPL32 RBBP6 BMS1 PLEC PLRG1 MYBBP1A HMGB1 PSAP MTM1 FTSJ3 KRT7 VAT1 INA RRP8 HSPA9 NOP58 RRP1 POF1B RPS17 SRSF7 RANBP1 PCNA MRM3 DDOST GTPBP4 DDI1 KPNA2 JAGN1 VPS72 PRDX2 GSE1 PUM2 RPS27A PSMD1 PRKCSH DNAJA1 ZNF462 RAB7A JCHAIN SOD1 SCGB2A1 HCCS CCT2 KLK7 TP53I11 CYC1 LY6D PSMC3 ECM1 SCAF1 RPS25 ARGLU1 BAZ2A AHCY WTAP CDC40 NOP2 PRH1 NDUFB7 KMT5B ZCCHC17 ZNF638 RPS9 MAK16 P4HA1 GMNN PFDN2 YWHAZ RPL26 MDH2 TRMT10C PHB1 POLR2I SPCS2 RBM8A EIF3A STX12 RRP15 NDUFB3 SURF6 RPS27L UQCRC1 TAF15 DMAP1 CCT3 NUCLEOLIN RPLP2 CAPRIN1 DIS3 TMED5 SRP14 RPL7A IK HNRNPD EVPL DHX30 HNRNPAB RPS18 MPHOSPH10 SRSF3 TDRD12 FAM120A EEF1G SHROOM3 MYCBP DHCR7 SYAP1 PSMC5 VIRMA EIF6 FAU BZW2 RPN1 NAT10 RPRD2 SPEG OCIAD1 TIMM9 BYSL AIFM1 BOP1 NKTR YBX1 POLR2G ACTG1 CFL1 PDRG1 POLR2B KIF5C STT3A RPS8 TARDBP RAB5C KRT16 ALOX12B BIRC6 RBM17 SLC25A3 PABPC1 SOX5 PRPF6 CHCHD3 BCLAF1 CCDC12 DSG1 TMEM33 IRS4 S100A9 IARS1 NOC3L DDX27 KRT6C YBX3 RPS13 IST1 AP3D1 SNRNP70 RDX RPL23 TRIM28 HLA-C LDHB

Column: 41467_2023_43724_MOESM10_ESM.xlsx-Fig_7a-RNA-seq_log2_fold_change_distribution_of_genes_upregulated_in_PHF3_KO_DIDO_Full_KO
Caption: Source Data
Genes (364): TMEM38A CELSR3 PLEKHG4B NEB CPLX3 ALDH8A1 CX3CR1 SYNPO PTPRH PARP12 LHX3 DRC11L GPR179 DAB2 LTBP2 GHRL B3GNT7 PAPPA2 TBC1D10C GPRIN2 NKAPL MC1R FOXB1 CCDC13 RSPH6A MPZL2 PAQR6 DNAH10 MYLK2 C20orf202 UCN2 RASA4B POU2F3 LRCOL1 FAM24B ALOX15 KIAA1614 CYP27A1 NELL1 SPDEF SPDYA PCDHB10 CYP2C18 RNF223 STRC FAM186B PCDH7 VAMP8 VWA3A GRB7 FCN3 CLMP PRAM1 CHRM4 MUC12 SHROOM2 ZNF547 PILRA TSPOAP1 NPEPL1 DLEC1 WWC3 NTRK1 PTGER3 SLC25A41 CHADL BOD1L2 TAGLN MYRIP TP53AIP1 SEZ6L2 SLC16A5 THBS4 PANO1 C15orf62 MAPK13 PCDHB16 PARVG HOXA6 CACNA1B SLC6A12 COL20A1 DRC5 KY STMN3 AOC2 AP1M2 ITIH4 HHIPL2 PRDM14 TMC8 SPOCK1 PCDHB14 MYO15A GIPC3 COL12A1 ENPP2 ABCC2 CDK7 HOXA9 CORIN MGAM GRM2 FER1L6 DNAH17 EPDR1 PCDHGA2 ST8SIA5 CDHR2 SNORC RRH ANKFN1 GGTLC3 ST6GALNAC1 CD164L2 RDM1 TNFRSF10D FAM90A1 C1S DMRT3 ADAMTS12 EPPK1 TAL1 CABP7 CD160 KCNJ6 BNC1 OR2K2 NUTM2B INSRR GPR35 ARHGAP4 NHLH1 MYRFL CFAP43 CLEC3B IRF4 ZNF696 PDE1C DHH PCDHB2 EFCAB6 ESX1 F11 FUT3 CLCN4 RBM44 AXDND1 NR5A1 OAS3 NPM2 PLCD4 PLEKHS1 SHFL CCNP IGFALS STAB1 ATP2A1 PTGDR2 TRIM54 MYO18B ALLC DGKI ANPEP P2RX6 CERS3 ADORA2A RASA4 SLC25A18 HHATL VSTM2L CLEC18B RNF112 RAPSN SYNDIG1L RAB27B SPTBN5 ASTN1 PTGER4 LCT ADPRHL1 SOX30 OVGP1 SIGLEC11 HK3 TG KLHL31 TBX15 ZNF454 SLC7A9 KCNJ1 PCDHGA1 ASCL5 ALPK3 CRYBA2 AOC3 FLRT3 DCAF4L1 TNR ARHGEF19 C11orf21 HOXA13 SLFNL1 CFB OIT3 ASB16 BCAN FAM209B PMFBP1 LRIT3 ASPRV1 PCDHB11 FOXD4L3 PKD1L3 AMY2B ISM1 REELD1 GGT5 RAB3C FGF17 OPN3 SYT5 CCDC85A STMN2 ANKK1 MYBPHL ADM GARIN1B PNPLA7 TCEAL3 PKD1L1 CLEC18A PSMD5 CDYL2 RYR1 ZNF17 DIO2 CFAP53 ALPP RSPO4 CPNE5 COL11A2 SBSN SLC6A13 FOXD4L6 ZNF441 CCDC183 PCDHGB4 FAM90A12 DPYS SACK1C SPINT2 MAGEA3 GAL3ST2 SLC45A2 STMN4 TECTA AVIL CLIC2 SOWAHB EFCAB12 TGIF2-RAB5IF ACRBP PNMA6E TNXB C2orf81 DUOXA1 SLC2A9 UROC1 ZNF284 AOX1 CARD9 NCF1 GRK1 FUT5 FCGBP UBL4B PDE2A NPIPB6 WDR49 SHISA4 PCDHGA4 NXPH1 ARL9 SELPLG SEPTIN12 ELAPOR1 CILP XKR5 LYNX1 COL7A1 ID2 MYO7A OVOL3 MKX EVPL SIGLEC1 HYDIN CMKLR2 ZNF233 SLC28A1 ALB DEGS2 CMKLR1 TJP3 MSL3B ZSCAN10 TAFA3 TLR9 C3orf22 RSPH10B FAAH2 MYH15 ZNF700 ZDHHC11 CFAP46 FNDC7 IL13 KNDC1 SLC8A2 TAS1R3 CD101 CPXM2 PCDHB12 DNAH12 NCKAP5 LMAN1L C19orf38 FGFBP1 PNPLA1 PTPRZ1 PRKCB MSTN UBA7 MUC20 SP9 NTNG1 ACTN3 NTN5 TLX2 MASP2 CLCN1 GGT1 MYO1A EPS8L2 SLC12A3 CYGB KCNK9 AJM1 GOLGA7B C4orf50 JAKMIP3 ELAVL3 TPRG1 ANKDD1B CDO1 AQP1 TSPEAR INA CYP2E1 SLC25A47 OBSCN ARID3C CFAP57
